Paper: PMC6795796
Source: Rummagene, which extracts columns of genes from supplementary tables. Genes are given as human symbols even where the study used another organism, and not in the table's order.

Column: 41525_2019_Article_100.nxml--Publication_count
Caption: genes based on publication count in PubMed, HuGE and GPH are listed in Table **2**  Genes ranked by publication count in PubMed, HuGE, and GPHGPHBRCA1BRCA2PMS2MSH6MSH2LDLRMLH1ERBB2KRASPALB2BRAFEGFRNRASCYP2C19CYP2D6PCSK9CHEK2ALKPIK3CAVKORC1
Genes (20): IL1B, HLA-DRB1, ACE, EGFR, APP, MTHFR, APOE, ERBB2, NFKB1, TP53, TNF, BRCA1, VEGFA, AKT1, IL10, ESR1, MMP9, IL6, HIF1A, TGFB1

Column: 41525_2019_Article_100.nxml--Statistical_significance_of_the_publications_compared_to_PubMed
Genes (20): BRCA2, ABCB1, TNF, GSTM1, BRCA1, BRAF, COMT, EGFR, MTHFR, GSTT1, IL6, ACE, BDNF, KRAS, SLC6A4, IL10, HLA-DRB1, VDR, TP53, APOE

Column: 41525_2019_Article_100.nxml--Unnamed_3
Genes (21): PMS2, PCSK9, BRAF, LDLR, CYP2D6, GPHN, CFTR, TP53, ALK, MSH6, CHEK2, BRCA2, MSH2, CYP2C19, MLH1, EGFR, NRAS, KRAS, BRCA1, PIK3CA, ERBB2

Column: 41525_2019_Article_100.nxml--Unnamed_4
Genes (20): VDR, ACE, IL10, TNF, MTHFR, CYP2C9, GSTP1, HLA-DRB1, SLC6A4, CYP2D6, BRAF, EGFR, KRAS, APOE, CYP3A5, GSTT1, CYP2C19, COMT, ABCB1, GSTM1

Column: 41525_2019_Article_100.nxml--Unnamed_5
Genes (21): EGFR, MLH1, VKORC1, ALK, PALB2, BRCA1, PMS2, PIK3CA, MSH2, ERBB2, CHEK2, CYP2C19, KRAS, MSH6, BRCA2, GPHN, BRAF, CYP2D6, PCSK9, NRAS, LDLR
